Paper: PMC12796067
Gene lists read by software from the paper's tables and supplementary files (Rummagene). Names were converted to human gene symbols, whatever the organism studied; row order is not kept.

Column: 10571_2025_1608_MOESM2_ESM.xlsx-Dysregulated_RBPs-Dysregulated_RBPs_in_Human_Glioma
Genes (123): RPS15 YBX3 RPL12 CPEB1 RPSA RPL5 RPS10 IGF2BP3 RPL39 RPS27 CALR RPL13A SNRPG RBM47 TARS3 HABP4 ELAVL4 DZIP3 RPS16 PNLDC1 RPS13 RBM11 RBFOX2 RPL29 PABPC1L G3BP2 JAKMIP1 RBFOX1 EZH2 RPS3 RPS29 RPL18A ASH1L LARP6 ADARB2 R3HDM1 EEF1A2 SNRPN PTBP1 RPS8 CELF3 ADAD2 CELF4 PAIP2B RPS14 NPM2 RNASEH2A RPS6 ZC3H12B FBLL1 EEF1A1 RPS26 RPS15A METTL1 RPL7 EIF4E1B ZFP36L2 NOVA2 CPEB3 IGF2BP2 RPL35 SRRM4 IPO13 RPL32 RPS5 RPL27A AFF3 SECISBP2L TNRC6C AARS1 LSM11 EIF5AL1 DYNC1H1 IGF2BP1 RALYL RPS3A OAS3 RPL27 CPEB2 ELAVL3 TENT5A CTIF CELF5 RPS19 DDX25 ELAVL2 RPL21 RPS2 CNP RPLP1 RPL10 RPS7 ADARB1 POLR2F SRPK2 RPS4X RPL9 PABPC1 LARP1 HENMT1 STAU2 CELF2 EIF4A2 ARHGEF28 NXT1 SMAD7 SIDT1 PCBP3 RPLP0 TDRD5 YBX1 ZFR2 MEX3A OAS1 RNASE2 EXO1 KHDRBS2 TDRD9 EIF4E3 RPS11 MBNL2 SNRPE DDX24

Column: 10571_2025_1608_MOESM2_ESM.xlsx-Dysregulated_RBPs-Unnamed_1
Genes (124): IGF2BP1 EZH2 ARHGEF28 SMAD7 DDX24 METTL1 RPS4X RPL27A PCBP3 RPL10 RPL13A CTIF RPS15A TARS3 EIF5AL1 SNRPE RPS16 RPS3A RPS5 CELF3 FBLL1 LSM11 MEX3A RPLP1 IGF2BP3 TDRD5 ADAD2 DZIP3 SRPK2 R3HDM1 EXO1 EIF4E3 YBX1 RPL32 CPEB2 RPS8 EIF4A2 CALR NOVA2 RPS10 IPO13 ADARB2 NXT1 RBM11 TENT5A AFF3 RNASE2 ZFR2 EEF1A2 RBFOX2 OAS3 G3BP2 LARP1 TDRD9 EIF4E1B ASH1L CPEB4 CNP RPL39 RPS19 RPS6 AARS1 RPL21 CELF4 ELAVL4 EEF1A1 RPS26 LARP6 NPM2 TNRC6C RPSA ZC3H12B OAS1 STAU2 RPL29 ZFP36L2 PABPC1L CELF5 SRRM4 HENMT1 YBX3 HABP4 DDX25 RBFOX1 JAKMIP1 RPS2 SECISBP2L RALYL RPS3 KHDRBS2 RPL35 RPL5 MBNL2 RPS13 SIDT1 IGF2BP2 ELAVL3 RPL27 RPS27 RPS11 RPL9 RPLP0 PNLDC1 ELAVL2 PAIP2B CPEB3 PTBP1 CELF2 RPS14 POLR2F SNRPN RPL18A SNRPG RBM47 RNASEH2A CPEB1 RPL7 RPL12 RPS15 ADARB1 DYNC1H1 RPS7 PABPC1 RPS29

Column: 10571_2025_1608_MOESM2_ESM.xlsx-RBPs_in_stress_granules-Dysregulated_RBPs_in_Stress_Granules
Genes (21): CPEB1 RPS3A RBFOX1 LARP1 RPS6 DYNC1H1 IGF2BP2 HABP4 YBX1 RPS2 ELAVL2 RBFOX2 RPS19 STAU2 YBX3 G3BP2 RPS3 IGF2BP1 IGF2BP3 MEX3A ELAVL4

Column: 10571_2025_1608_MOESM2_ESM.xlsx-Dots_finder_result-Unnamed_0
Genes (5): SMAD7 RPSA2 CPEB4 TARS3 RPL5
